Paper: PMC6571010
Source: Rummagene, which extracts columns of genes from supplementary tables. Genes are given as human symbols even where the study used another organism, and not in the table's order.

Column: peerj-07-7071-s003.xlsx-Sheet1-Gene1
Caption: 40 fusion genes which were potentially TP with high confidence across the ten samples (**Table S3**)  List of potential gene fusions identified by the meta-callerOverall 40 fusion genes in 8 out of 10 tested samples were identified using consensus meta-caller step. True/false positive gene fusions were assessed manually based on visual inspection of genomic array data (NA, not assessed; FP, false positive; TP, true positive)  Click here for additional data file
Genes (27): ASH1L EPN1 CCT3 WBP2 ZBTB41 SCEL MRPS31 FOSB HACD4 SMG5 ETV6 HACL1 CYTIP NFATC3 SLC49A3 UQCRC1 CLNK NMD3 ZMYM5 YWHAZ CEP43 HYCC2 GCC2 HNRNPA2B1 DARS1 CXCR4 PDE7A

Column: peerj-07-7071-s003.xlsx-Sheet1-Gene2
Genes (24): COG6 MPDZ DDX5 ATP5ME PSPC1 TSTD2 ZNF706 COLQ ZSCAN22 ASH1L SMG5 CYTL1 ERMN ZBTB41 LRRC2 PLA2G15 PTMA CTHRC1 SP110 UBE2V2 MMUT SCEL SUMO2 MKLN1
